Paper: PMC13753672 (part 14 of 61)
Source: Rummagene, which extracts columns of genes from supplementary tables. Genes are given as human symbols even where the study used another organism, and not in the table's order.

Column: PTR-40-6154-s001.xlsx-Sheet1-Unnamed_37
Genes (2263): STEAP2, PHYHIPL, TRAF3IP3, EIF5B, CERCAM, MBTPS2, MOSPD2, PDE3B, ATAT1, ANKRD1, TLR4, LETM2, PKD2, XIAP, ZKSCAN1, MYO1A, TPM1, TTF1, NXF3, KRT15, GLP2R, MYBL1, GNAQ, RAB6A, LIMS1, YTHDC1, NEB, ABCA5, DEPP1, SCFD1, LDLRAD4, TEAD1, MXRA8, MAP3K13, SEC23A, SOX12, DYNLT3, ACTR6, HEXIM2, ATRX, PTCD3, ZFAND4, POLR1F, UBE2G1, TSC22D2, TLR3, POFUT4, MSS51, GABRE, ZKSCAN2, CCDC122, FBXW10, EPB41L2, ANKRD42, QKI, PHEX, PTK2B, CCL20, PRIMPOL, BSCL2, PIN4, ITIH2, PEG3, HOXA6, GRIA1, TCF7L1, MEIS2, BAZ2B, TAF1, GRK1, RARS2, JAK2, PIGA, ZBTB37, CD46, PCM1, SOCS2, CNTRL, SNX13, ODF2L, ACADM, NUSAP1, SAMHD1, FSBP, ENY2, SAMD5, SLC30A9, ABCE1, ZCCHC7, PBX1, AZI2, APOBR, CARNS1, TOMM70, LIN28B, ZBTB20, TOPORS, CD72, CASD1, MAGI2, AGER, HYLS1, RLIM, COL1A2, FAM13C, PIK3C2A, NCOA2, CDC73, TSGA10, TUT7, TUBB4A, TRAK2, GUF1, USP32, ZFAND6, SUCO, LBH, H2BC6, FEM1C, TTK, KIF4A, MT-ND6, RNF170, EOGT, DNAL1, CENPE, PARP14, EGR1, BRMS1L, HLTF, PVRIG, NOL4L, AP5M1, CCDC47, TBXA2R, RBM27, YTHDC2, GRPR, FZD2, RBMS1, ZMYND11, SLF1, HSD17B7, CCDC3, PCDHB14, BRCC3, PAIP2, FKBP3, CPLANE2, SF3B1, TRIM23, REV3L, UBXN2B, GLCCI1, BBOF1, PNPT1, TMSB4X, DCAF17, CAGE1, H1-2, APOBEC1, LUC7L3, ACSL3, IDI1, LYSMD3, TIRAP, SYN3, EEA1, VCPIP1, ZFYVE16, TM7SF2, CSE1L, SQLE, PGGT1B, SPAG1, DDX5, SCOC, NUFIP2, RSRP1, MAST1, KIF5B, TNFAIP8, EML4, PDSS1, HAUS6, CCDC171, TRAPPC8, SERPINC1, FERMT3, PIM2, TCF12, MTREX, RGS5, TXLNG, DIAPH3, SLC7A3, BAZ1A, PSD3, COL1A1, MTRF1L, TAX1BP1, POSTN, CAB39, GPR135, SASS6, LRCH3, TGS1, IGSF6, HOXA5, CFAP69, LMBRD2, HOXD3, WDR47, ZNF318, VDR, TUT4, NTF4, FAM135B, RINL, RASA1, LPGAT1, GABPA, FAM221A, NFKBIZ, PURB, CASP8AP2, CDK13, FMN1, TAF13, DHFR, PALS1, CCNC, IZUMO4, ANKLE1, ANKRD37, OGT, SMC4, DYNC1I2, PMS1, SAMD4A, WNK1, NIPAL1, SLX4IP, FBXL22, SPON1, PPIL4, TRNT1, GIN1, KNL1, GLIS2, URI1, CCN4, HTRA4, TRPS1, NR3C1, SOCS6, CIBAR1, CLDN2, ACBD5, SC5D, FKBP14, FOSB, MOB3C, FBXO30, HSP90AA1, ADAMTS1, GOPC, PPL, POLN, RNF141, FAM120A, RDX, SLC25A40, CWC22, PRKCG, MPDZ, ODR4, TASOR, IKBIP, PRKDC, TPR, TAF1D, L2HGDH, TOGARAM1, HERC3, NRBP2, SHCBP1, MGA, DNTTIP2, SRSF3, MARCKS, RUNX1T1, ALG14, CAPZA2, NOTCH4, GCFC2, CENPH, ZNF296, BTBD8, PYROXD1, MSMO1, CLVS1, ERICH3, TMEM72, SEMA4G, EGLN3, TMED5, SLMAP, BPNT2, PNRC2, CRBN, TMEM165, GLT8D1, ERGIC2, ELOVL6, GPR137C, ERI2, MYLK, RAB5A, CCDC90B, RAC3, BET1, DPP8, ABCG2, TCP11X2, FGFR1OP2, AMMECR1, SFPQ, PHC3, RNPC3, S1PR1, RAB30, MTCP1, PRELID2, MANEA, CKAP5, ADGRF5, IPO7, GP1BB, ANKRD49, SRSF2, SUZ12, CNOT6L, FPGT, FAM43A, MSI2, EME2, HIPK3, SLC8A3, KTN1, DNHD1, HMMR, STARD6, EBF2, TGFBR2, WRN, CFAP43, NUF2, COL3A1, ITSN2, TEC, SAMD9L, PUM2, ARHGEF9, SYCE2, EGR3, GLMN, PRICKLE4, GALNT4, BDP1, SPAG9, RAB11FIP2, RHOJ, DUS4L, PAPOLG, GAS2, TPPP3, TMED7, GOLGB1, CGGBP1, MSANTD1, SRRM2, RWDD3, SCLT1, LMOD1, BIRC2, CSPP1, MTERF2, TTLL3, HACL1, MOB1B, RNLS, NAB1, ZGRF1, ZFP2, IFI44, PLA2G4C, CCP110, CCAR1, THPO, CCL25, DIDO1, PRP4K, NCOR1, DNAJA1, SUMO1, YES1, CHST3, QSER1, ITGA1, AGTPBP1, FUBP1, DNAJC3, TNR, RSBN1, LRCH2, FBN1, KCNRG, PCMTD2, CAST, ALG10B, DDX10, KCNK2, IL18RAP, CPNE3, SVEP1, MTF2, WDR37, DHX9, FYTTD1, SLC12A2, USP45, INTS6L, CXCL12, TOM1L1, COL28A1, H2AX, VGLL3, TBC1D19, HMGN3, SWT1, MARVELD1, ERCC6L, FIGNL1, DYNC2I1, RAB36, SENP6, SLC25A46, TRPM7, ZEB2, KCNAB3, KLHL28, ZCCHC18, AP1S2, BDNF, PTPN4, NCAM1, RRM2B, FAR2, DEK, ZKSCAN3, TMEM260, PLCB1, NXT2, SLC10A7, DCHS2, POLR3K, USP1, LIN7C, FOS, SMIM40, LZTFL1, SLC25A36, PTEN, ADAMTS6, USF3, ANXA1, WNT2B, HSPA13, PPP4R3B, PRKAR2A, MYCBP, DLD, GJA5, DDIAS, CTDSPL, AHR, CCDC71L, ZBED6, STYX, STXBP3, PWWP3B, OLR1, RAP2A, ZHX1, CBFB, MFAP4, NUCB2, PYGM, CPXM1, CHD6, ASPA, ARHGAP12, RCOR3, APOL6, CRIP2, BCAP29, CCDC141, GP5, IL16, SAV1, DNM3, TEX9, ESCO1, CD247, INHA, PPP4R3A, LRR1, EFCAB11, ENOX1, RGS11, GPD1, PGAP1, SMARCA1, RBM39, YWHAB, ITGB1, SETX, PDE7A, CYP11B1, SSH2, MINDY2, TRIM59, SLC66A3, MTDH, ZFHX2, BBS12, RP2, THOC1, UGDH, MICU3, GRK4, WDR38, KLF6, CENPP, LRRCC1, RNF150, UBA3, RBM25, ENAH, ADAM22, MID2, ZBTB41, ZDHHC21, SPOPL, VEPH1, GIGYF2, TBX18, TRIM17, MT-ND4L, CNEP1R1, TLE2, BMPR1A, MFAP3, CYP39A1, GDF11, KDM7A, CARMIL2, TET2, LNX1, PJA2, CFP, DNAAF3, BNIP3, PREX2, EIF2AK2, TLK1, GPR173, FRK, CSNK1G3, SOWAHC, RSRC2, OVGP1, INTS8, RNF19A, CDKN2C, PAXBP1, TIA1, HOOK3, OGN, ATAD1, LDHA, FLT3LG, PPP1R12A, TMEM243, THSD1, MED13, ZC3H6, RBM6, ASXL2, SREK1, OSBPL9, SLC16A3, GPC4, CEP290, ARHGAP27, SMARCA5, HNRNPA3, SPRY1, DRAM1, DOCK4, NEK7, PDIK1L, CDKN3, PDE1C, TMEM170B, TRPM3, MATK, AGPS, BRWD1, MKKS, TRIM24, PURA, P4HA3, ANKRD35, NEDD4, GNAL, EBF3, SCAF11, DKC1, PLPPR3, TSPYL4, MBNL2, CYP1B1, REEP3, RAP1A, HSF2BP, SLC35G2, HERC4, KCNN3, ATP13A3, MEIOB, CLCF1, ANGPT4, NLRP2, ARL5A, OXR1, EBF1, TRIM43B, UBN2, TNFAIP6, ANXA9, PLEKHH2, NCAPG, NMT2, DUSP6, PRKAR2B, PCDH7, PNLDC1, RTF1, MAML2, INHBA, ATAD2, USP38, MARCHF7, CHMP1B, CCDC88A, CYP2S1, SHPRH, TCEA3, SERINC4, SOCS4, CUL5, PPP2R3A, UVSSA, NRG4, GIPC3, MFSD2B, FAM162A, PRKCA, CSTF3, RBMS3, ACSL4, IL18, ABCB7, PNISR, TMEM161B, LPL, CPT1B, MBNL1, THRB, SANBR, TASOR2, LRP6, ARID3B, SNAPC3, PAN3, BICC1, FUNDC1, IKZF2, ZDHHC20, MED14, SORCS1, MOB4, CNTLN, NPR3, MAGT1, CUL4B, DGKI, TCAF1, PPEF1, CDON, SENP7, APOD, DCUN1D4, AP3M1, WSB1, CLIP4, ECM2, IL1R1, DENND10, SIRT1, OMD, GNAI3, KCNK3, STAG1, CDC14A, NR4A2, SEMA6A, SETDB2, EIF2S2, RANBP6, RAD17, RECQL, CWF19L2, SNX24, SFRP2, POU2F2, KHDC4, PPP1R3B, PDE4B, DHCR24, CDCA2, KRTCAP3, MAP1B, PON2, TLR1, DST, PEAK1, LXN, ASPM, HYCC2, ITGAV, PRDM9, SPA17, RNASE10, MAPK12, ZBTB1, PTGER4, STEEP1, ANKRD12, KCTD21, NOX4, GPR149, SH2D5, PRR33, HSPA1L, SNX16, CEBPD, GPR88, SHOC2, CDC42EP3, RC3H2, LARP4B, TMOD2, RNF2, ZBTB26, WDR26, KCTD11, MSH5, APPL1, RFX5, OSMR, NHSL1, SORBS2, HTRA3, DDX46, FAM111A, AKNAD1, KLF8, STIL, NMD3, EIF2A, KIF14, NOTCH3, PARPBP, STARD4, IGF1, ARPP19, DZIP3, PRXL2C, NAALADL1, RESF1, ATXN3, EHD2, OSBPL8, BBS10, GLRX, EIF3A, MZT1, OSR1, CASP12, PCF11, NSRP1, RFESD, NKAP, NRIP2, ULK2, PRSS22, ZMAT1, AMOT, SETBP1, ZC3H12B, DNM1L, LIFR, GULP1, KLHL18, CHIC1, PHF14, CCDC106, MAN1A2, HCFC2, PCDHGC5, IL11, ELMO3, CALD1, ASAH2, RMI1, ECT2, DEPDC1, MYO5A, CP, JRKL, PLK4, BAHCC1, GCNT4, SEPTIN2, GGN, DIPK2A, KMT5C, SHOX2, ANKRD66, PHF10, KBTBD8, CELF2, IFIT1, LIN54, ZNF260, EGR2, NTRK3, ATP2B1, NUDT12, ALDOC, C1GALT1, GCC2, IL1RAP, MEGF9, TAF9, STX11, NCKAP5L, SPARCL1, RNASE4, SH2D3C, SPPL2A, ZDHHC17, APC, E2F7, PLS3, HAS1, RICTOR, BCLAF1, TRABD2B, DUSP11, BORA, COL8A1, THAP6, PTPN12, GAB3, CCDC25, CCDC17, MLH3, RAB39B, MPP7, PALLD, H2AC19, IMPACT, PAPOLB, SEMA3F, PDP1, KIF15, CKAP2, TERF1, TNRC6B, RSF1, PRRG1, SRSF5, OIP5, DYNC2H1, H4C11, ARGLU1, MSL2, MTPN, LRRC17, PCDH18, CXXC4, EEIG2, VEGFC, NAE1, KLF4, SEC62, ECHDC1, NCK1, TAB3, GOLGA1, EXOC5, DMXL1, MAP2K4, VCL, SCAPER, ADGRE5, SMIM15, SCN7A, CUL2, SERINC5, SECISBP2L, ZNF431, GPATCH8, CCDC39, ARHGAP18, CERS4, RGS2, ARFIP1, ALMS1, TTC9C, THOC2, CARF, ETNK1, TCERG1, SEPTIN11, CRYZL1, ZNF445, NOP58, CTBS, OSGEPL1, ZFHX4, MYADM, CHD2, JAM2, MVK, KRAS, PUS10, CYLD, CENPF, VBP1, PAPSS2, YLPM1, TCEA1, PDK1, SP4, TBK1, CLIP1, NEXN, WNK3, SGMS2, MECOM, NECTIN3, XRN1, TCEAL8, CHD9, CEP112, HACE1, LIG4, CAV2, GHR, SLC18A2, CCNL2, NCAPG2, H3C15, PIGB, AGBL3, MOCS2, GPBP1, UBE2B, TRPM6, PDE8B, ZBTB4, MAN1C1, CEBPG, PICALM, CHPT1, MAN2A1, TMEM263, CD33, TMTC3, MLLT10, NOVA2, PCDHGA4, MYEF2, ACSS2, RPS6KA5, REP15, MAP2K6, S100PBP, AACS, SHC4, JMJD1C, FNDC1, SH3KBP1, TEKT2, DCLRE1C, CAV1, SMIM13, NDRG4, N4BP2, SETD2, PIPOX, NUP210L, CEP70, MCAM, LRRC56, DCN, KPNA3, CCDC34, GBP7, MTO1, DNASE1, GORAB, GLT8D2, TUG1, FZD1, FERMT2, TDRD3, LATS1, PTGFR, GNPDA2, SV2A, NUDCD1, EML6, GPRASP1, ATP11C, PLPP3, KBTBD7, GBGT1, ELMOD2, CEP85L, RNASEL, BCL2, TWF1, RAB27B, ERG28, TSHZ3, MYNN, RNF32, SMC5, CFLAR, LAT2, TBX15, SP100, CHMP4C, POLA1, BIRC6, ARNT2, CRK, PRKAB2, MACF1, PRPF40A, TMEM123, ARHGAP32, PELI1, TVP23A, LRIF1, HECTD2, BCORL1, ZBTB33, TBC1D12, SLC3A1, SNX10, H2BC8, SNX14, MMAB, SGK1, AOC3, MTHFR, TTYH1, AKAP11, SPRED1, TPMT, PHF3, ALG11, BMPR2, STEAP4, NIBAN1, STX2, RB1CC1, SLC1A3, ROCK1, ZFP37, IWS1, PROKR1, BORCS7, ZFX, PDCD4, PHF6, ANKRD16, METTL4, UBR3, LCAT, PHTF2, GFRA2, MIB1, TRIP11, PLOD2, FSCN1, KIF11, PIAS1, SP3, PROX2, OLFML2B, APLN, ZWILCH, PDCD10, H2AC6, ITGB3BP, H2BC21, ALPK1, NEIL3, CLSPN, MAB21L1, SNAI2, RNF6, YAE1, PALB2, RBBP6, SYAP1, TM6SF1, TGFBR1, XKRX, KIF5A, FAM168A, EDEM3, UBR1, RALGAPA1, KANSL1L, XK, KDM5A, ZDHHC2, NABP1, GNB4, RPRD1A, ASCC3, PXDN, ANGPT1, TGFBR3L, BCLAF3, RPE, IQANK1, HSPA1B, PPP3CA, LFNG, RASGRP3, GOLIM4, TTC8, PDLIM5, ADCY7, SLC33A1, DCUN1D1, HMGCS1, COMP, SOD3, NEDD9, MAP4K5, GPER1, UMAD1, CAPS2, ADAMTS4, SPATA1, USP15, STX17, TCEAL1, HGF, PBRM1, DARS1, IRS1, TRIM2, CMC4, MRGPRF, CEP295, ARMCX3, SYCP1, RSPRY1, STAR, COLEC12, EGLN1, LEKR1, INVS, KANTR, GPR39, PSME4, KMT2E, PRKG2, TRIM33, FNBP1L, RBM34, GALNT1, CTNNAL1, ARL6IP6, SOS1, EFCAB8, CLN3, NFATC2, ARFGEF1, DHX40, LVRN, CDKL2, CASP3, SUB1, DMAC2L, MASTL, GNG3, CBX5, RIPPLY1, LUC7L2, NR2F1, PRSS23, PDS5B, CREB1, RTN4RL2, TOP2A, ARHGAP21, ANKRD13C, KLHDC8B, LANCL3, RAD50, SACM1L, VPS37A, FANCB, LCA5, HOXA3, OAZ3, ZEB1, MAP3K2, LYPLA1, SOS2, NXPE4, FAM8A1, PLEKHA4, TMX1, MIS18BP1, BMAL2, SSB, CDKN1B, ZSCAN26, CSF2, ANKRD28, CPSF6, CDKL5, ETAA1, TLR7, ARHGAP29, SRD5A1, TIAM1, GGPS1, PUS3, FES, WAC, CKAP2L, ELL2, MT-ATP6, MTX3, ANKRD44, PRUNE2, HNRNPA2B1, SERINC1, ARC, TIMP3, RBM4B, CAMK1D, CTDSPL2, ATG4A, ZSCAN30, ZNF148, FBXO11, GGNBP2, DHRS9, GEN1, CDC37L1, OXSM, TLCD3B, TANK, ARL14EP, BMAL1, SGO1, SLC30A7, CCDC112, TSPAN12, PERM1, ADGRG6, RBM12, GREM2, PPP1R10, RELCH, TAS1R3, CLCN1, NLGN2, AKAP9, SLC38A2, UBTD2, ITCH, GJB5, FILIP1L, ARHGAP20, DMPK, ERC1, ABCA9, PHKB, ADAMTS9, HACD4, COL9A3, SMCHD1, ABI3BP, RSRC1, REXO2, ANLN, CD2AP, MIGA1, LCA5L, IMPG2, MT-ND5, LAMP2, SMC3, RFX7, GNG12, CUL1, WNT10B, SPRED2, ZC3H7A, BMI1, DDX60, G2E3, TGFB2, NREP, CCNT2, TCF4, GPR153, PCDHGC4, RIF1, CENPC, MIA3, ASPN, SPATA2L, AKAP12, MT-ND4, COL4A6, H2BC9, CDC50A, PRR14L, KIF18A, CEP170, GALNT18, KRR1, RABGAP1L, IPO11, WDR44, YIPF5, YY2, CEP135, KLF3, UBXN2A, TMX3, MIER3, SRSF10, CCDC14, HMGN5, TRIM68, RNFT1, NEK10, CCDC66, HEMK2, ONECUT2, TRMT1L, KDM6A, PPID, DSEL, PPP3CB, NRP1, USO1, TBC1D23, RND3, RASSF2, ARHGEF6, FASTKD5, RANBP2, ZBTB18, MTSS1, MYO9A, CCDC148, TESK2, SRSF11, UNC13C, ZC2HC1A, STK38, TRAPPC13, TTC14, ATAD5, SUV39H2, SIKE1, KRCC1, HOMER1, CD53, SENP8, CAPZA1, LYRM7, PLAC1, PLCB4, TAF9B, FBXO5, STON2, ZBTB11, CALCRL, CCPG1, DCLK1, LPP, NCOA7, ADAM10, WT1, MUC2, SLTM, COX20, SERTAD4, NR1D1, TRMT13, STXBP4, MOB3A, DR1, SKIDA1, MTIF2, ROCK2, ARHGAP42, COL11A1, CSGALNACT1, KIF20B, RPGRIP1L, HSD11B1, PIBF1, CCDC18, PAK3, HEXIM1, RLF, TBX6, PTPN5, LBHD1, EID1, IKZF5, CCDC138, TMEM184C, SEMA3C, PRR22, CEACAM1, RBBP9, SYT11, MBD4, CNOT4, SCP2, POLR3GL, PI4K2B, SH3D19, CAAP1, PNMA1, ANKRA2, RSU1, DOCK7, USP25, ISM1, KPNA4, MLLT3, PI15, FAR1, RECK, GMFB, ACADSB, ANAPC10, DNAJB4, EXD1, MAF, FAM135A, CENPK, PPIP5K2, DLC1, LPCAT2, PIGN, TMEM167A, GLS, H3-5, RAPH1, PKN2, IGIP, LGALSL, DCLRE1A, DMTF1, SPOP, USP8, RBM5, TSLIG1, TATDN1, COPS2, CHAC2, NR2F6, NAPEPLD, BBIP1, MPHOSPH10, TMEM171, FCHO2, CEP162, RDH10, KAT2B, CRYBG1, TYW5, EDN1, EFNB3, KRT13, CCNYL1, SFR1, SYNCRIP, SPP1, USP47, INPP1, SYNE4, ZRANB3, GANC, TPM3, ITGA6, KIF24, GPATCH2, UBA6, EMSY, MPV17L, HNRNPH2, PIK3R1, PRX, SEC63, CDH2, FAM199X, TRAPPC2, TOP2B, HOXD8, TMEM67, SDC2, MAMDC4, CNGA2, F8, STX1B, NSDHL, WAPL, RAB8B, ZMYM2, UBLCP1, HOXA2, ESYT2, SLA2, NYNRIN, THAP12, G3BP2, EMC2, BBX, NKTR, ZFP90, FST, MTERF3, RAD18, CYB561, TRMU, DNAH17, CCDC77, HOMEZ, LRRC39, CLDN19, MAP3K15, SHLD3, SUSD1, FNDC3B, RHOB, MBD5, NUDCD2, GNA14, ACTR2, RBIS, NR2F2, PPM1K, SLC16A4, POLE2, PPP1R3C, PRKD3, NANOS1, HDGFL3, MASP2, ICE2, CCDC169, NKAPD1, TMEM106B, HNRNPU, TPP2, MIER1, PABPN1, CUBN, N4BP1, UTP14C, CHM, KISS1R, FLVCR1, ANKRD17, NT5DC1, SRSF6, KLHL33, TUBA1A, BPTF, CPED1, ELOC, CPAP, NEMF, UNC13B, CKLF, PKIA, PRSS27, CENPQ, DENND1B, NRIP1, SKIC3, PTGR1, TMF1, ESCO2, KMT5B, AMOTL2, CLCN4, GSAP, LRRK2, RO60, RNF145, LZTS3, CCDC62, SELENOP, RTL1, ZKSCAN8, CEP192, SLC30A4, ERBIN, PIGBOS1, SNX32, PLEK, SULT6B1, SCAF4, IREB2, CCDC89, MKX, NIPBL, PSMC6, DNAI4, MPHOSPH8, DUSP5, FHL3, TPM4, DENND11, TRIL, USP33, BCO2, MIS12, SMIM10L1, MAPDA, HPRT1, CDHR1, CEP55, ARL13B, LPAR1, RAP2C, NR2C2, PPM1E, MBLAC2, MALT1, PDZD8, FBXO48, LENG8, PNN, GPALPP1, PURG, NHS, CASK, EREG, ZRANB1, PGBD1, TAB2, MT-ND3, FAM169A, DRAM2, ESF1, FCRLB, IFT74, NFIA, CCNG1, SAG, SBF2, NFAT5, AP4E1, CLOCK, PLXNA4, MR1, OAS2, ALDH6A1, TNRC6A, CHML, ANKRD26, FNDC7, CPEB2, CACYBP, ESPNL, CEP83, TBCCD1, ACVR2A, PLEKHG2, DENND4C, DNAJC13, ARID4A, CCDC191, CCDC15, RBMX, CDC42EP2, ASH1L, BNC1, CDC27, RNGTT, FSTL1, HSPA2, CASTOR2, ROR1, PGM2L1, HNRNPR, PCDHGB7, PRELP, DZANK1, ARSJ, SRSF1, WASHC4, MEX3C, ZSWIM6, CACNA1A, RAB40B, SLC35A5, ARID2, ZFPM2, TMEM278, CUL3, TFPI, CCSER2, SMC1A, LTO1, PIK3CA, SMCO3, PNPLA8, UPF2, ATAD2B, AP3S1, TRA2A, SPTSSA, VPS13A, BCL11B, ID4, NEK1, ARL6, IGF2BP3, CAPN7, ABI2, YPEL4, AMN1, BASP1, MMUT, STRN3, B3GAT2, H2BC4, DHX36, MEGF11, GKAP1, CDO1, BRAF, RBM20, TAOK1, ADAMTS5, CFAP97, ATL3, SLK, TMEM79, INTS6, EGF, MITD1, CALU, FASN, CCDC50, ATP2C1, PHF20L1, ZUP1, PRRX1, MEIS1, CIP2A, SLC15A2, CENPI, CDC42BPA, GALNT15, FAM107A, CCNE2, NOL8, CDH11, FAM161B, LRRC4C, ZC3H15, KATNBL1, FAM133B, OFD1, ATR, SAMTOR, CLMP, HYKK, MYSM1, USP34, SCD5, DNAJC28, PCNP, SCAI, EPHA4, CAPRIN2, OTUD4, PAPOLA, LIN9, ZFP14, CCDC82, EGFLAM, NPHP3, TUBB3, ATM, RNF5, GK, SNED1, UBXN7, ITGBL1, MEF2A, ZFP62, EHBP1, LARP4, DGCR8, CNOT7, ALKBH8, ZMYM1, KIF23, MTURN, ERCC6L2, EPOR, NIN, UBE3A, DIAPH2, MAP9, RIDA, USP53, SARNP, PEG10, ABCD2, CABYR, SGPP1, CENPL, FAM227A, IGF2, AGO3, YTHDF3, PDE8A, DOCK11, MT-ATP8, TRIM44, PPWD1, SACS, FAT4, COL5A2, RC3H1, CHD1, ELF1, ZNF292, RNF168, PSIP1, WDR72, GATC, KIN, PRPF39, TMOD3, HEG1, FLRT2, ULBP1, TAFA5, TJP1, PPIG, ACAP2, CLK1, ELAVL2, TOP1, FGF2, GPR75, PHIP, KIF27, FOSL1, RFC1, CNOT6, UGGT2, PCYT2, LRRC55, TARDBP, NFIB, CDH17, TMEM255A, AXDND1, DRP2, YOD1, RUFY2, BTAF1, AMT, RBBP8, DIPK1A, CLASP2, PHF19, DDR2, GALE, YY1, LNPEP, TNFRSF18, C1GALT1C1, DOP1A, ELK3, PIAS2, MBD2, IL1RN, SSBP3, ARHGAP11A, NAT2, SYT12, PANK3, FER, PABIR2, TBC1D8B, MAP4K3, MRTFA, SH3BGRL, MEDAG, TAF15, MAP2, ADAMTS12, HELLS, USP9X, PID1, TINCR, SRR, SPTBN2, VMA21, THBS1, TFB2M, IDS, BRCA1, FRMD4A, SPRED3, GNG2, LRP2BP, ECSCR, WDR76, CASP4, H1-3, ARHGAP31, GPRIN3, LGI4, CACNA2D1, MXD3, CFAP251, EFCAB3, PIH1D2, PIF1, ARID4B, BRCA2, KRT19, HNRNPH1, RHOBTB3, CFAP210, GNL2, BLM, EFNB2, TBC1D32, PSD4, LOX, SPON2, HNRNPM, NPTN, CEP41, AP1S3, MT-ND1, BRIP1, ATP11B, CCDC167, MGAT2, SPDL1, CBLN3, RGS20, SMG1, PPP6R3, TIMM21, PLAG1, ARHGAP5, ABHD18, ARMCX4, SNAP23, TDRKH, MSRB3, ARPC5, HAS2, DBT, ORC4, HOXC13, CCDC116, KDM3A, LYPD6B, MAGI3, PRKAA1, BUB1, SMC2, SPACA6, SLCO3A1, TRO, CHORDC1, MDM4, CSGALNACT2, PAX8, ERO1A, LSS, TRIM69, MTHFD2L, CAVIN2, CETN3, CEP350, RPS6KA3, ETV1, GJB4, FAM76B, LCORL, TTC3, FGF7, HOXD4, AKAP7, MTMR7, ALG6, SEPTIN10, RPS6KB1, ZMYM5, KRIT1, KIRREL3, CYB5B, KLHDC8A, PCDH19, RSBN1L, ZBTB6, NBEAL1, FKTN, N4BP2L2, HIPK4, NAB2, POLQ, SKA2, PCMTD1, UPF3B, NIPA1, PCDHB16, CELF5, CCND2, LRRC40, F2R, ATP6V1G2, RBM41, SLC25A24, L3MBTL3, SHROOM3, SESN3, SREK1IP1, TTBK2, RALGPS2, PTN, CAMSAP2, VCAN, NPFF, KLF12, CCN2, ZFC3H1, EVI5, ISL2, VPS54, SEPTIN7, SLC35A3, PTBP2, LRRIQ3, HDX, PCDHB15, FXYD3, SNX4, KCTD9, PRPF38B, CBX3, MATR3, NEGR1, TENT2, CLDN9, PRC1, BSN, IL20RB, SLFN5, RPGR, USP16, CREB5, CNIH2, ADRA2A, TM9SF3, ACER3, SLC36A4, EPC2, NAA15, HMGCR, PCLAF, MFN1, BNIP3L, KIZ, UBE2H, CDC14B, H3-3A, AGAP2, NDC80, SHANK1, BTBD7, CEP152, PLSCR2, RASSF4, YME1L1, MT-ND2, TIPE1, RAPGEF6, DCK, BBS7, FXR1, SPCS3, FMR1, SSBP2, MTM1, FAM114A1, ACAT2, EFNA2, IL6, RB1, OCRL, PDS5A, EPS15, SMC6, NPAS4, EPM2AIP1, MKI67, TLR6, PANK1, MBIP, HAUS3, PWWP2A, CD248, LMBR1, CCDC186, ABHD17B, PTBP3, FANCM, CARD6, RSPH10B, PROSER3, RBM26, DSE, TFAP2A, EFCAB7, GPR162, IFT81, EFR3A, FRA10AC1, RASA2, TRMT10C, VAMP4, SCN2A, ETFRF1, IRAG1, BRWD3, POLR3G, STAG2, THAP2, SELENOT, PROS1, MBTD1, SFXN2, POLK, ATXN7, SON, RNF128, BRDT, TBC1D9, TM6SF2, MMGT1, H2BC13, NCALD, MMACHC, GDPD3, AIDA, EIF5A2, CAPNS2, FHL2, KLF7, CEBPZ, PIK3R3, DIXDC1, FBXW7, EML5, MOSMO, MYOM1, RNF207, UBE2V2, BOD1L1, IFT80, ZMYM4, CFAP36, GPC3, SYNJ2BP, WBP4, SPATA33, STK3, SDCCAG8, ZRANB2, DPY19L4, ATP8B4, SOX11, SKP2, PPHLN1, TMEM95, FAM13B, RADX, P4HA1, ANKIB1, PCYT1B, U2SURP, GXYLT1, NPAT, FNDC3A, GLI1, TMOD1, NBEA, ADAM9, PKNOX2, PROB1, LPAR4

Column: PTR-40-6154-s001.xlsx-Sheet1-Unnamed_39
Genes (245): KCTD5, TBX15, THY1, ITIH2, KRT17, ADGRG6, HIGD1A, KLF6, XRRA1, CORO2B, MT-ATP8, CLDN9, COL28A1, UTP14C, ERG28, MT-ND5, ULBP1, PLXNB3, WFDC12, CCDC106, ACTA2, PDK1, MIF, SLA2, DCN, IGF1, OSR1, DCHS2, SLC5A5, TIMP3, TGFBR2, TRPV1, ZYX, ECM1, NXPH4, PCYT1B, TAGLN, FNDC1, PFKL, LSS, PDE8A, IP6K3, HSD17B7, TG, RTN4RL2, H3C6, SYNC, ADAM8, EGLN3, TMEM120B, ACSS2, TRPV2, ENO2, AFAP1L2, COL3A1, BNIP3L, CCN4, TRPV3, FHL2, ACLY, NPPB, ASPN, PDZK1IP1, MAP1B, PROKR1, PGAM2, FBN1, RSAD2, H2BC8, LRRC4C, ANKRD1, MEDAG, LDHA, TMSB10, GFRA2, ELOVL6, MUC2, P4HA1, H2AC6, ALDOA, EGLN1, PHF19, MT-ND6, SLC25A1, NPR3, ERO1A, EGR2, PRELID2, LIPG, CFAP251, RINL, PI16, NSDHL, TDRKH, H1-3, SMIM40, P4HA2, SEMA7A, EGR3, MX1, MVD, CYB561, TAS1R2, AACS, CAV1, DNAAF3, SEMA4G, MVK, HMGCR, FAM162A, TUBB2B, LDLR, TUBB3, NLRP2, SYT13, IL11, SELENOW, CHAC1, GLP2R, NTRK3, CBLN3, NDRG1, DHCR7, PDE3B, OSR2, ERRFI1, FN1, TSPAN32, MT-ND1, ENO1, GGT6, RGS2, PRSS27, LRRC17, TUBA1A, TM7SF2, SPP1, DUSP5, TCF7L1, SCD, RNF144B, AQP1, ADRA2A, UBD, COL5A3, PHEX, HSF2BP, CXCL10, CD53, CHCHD10, ACAT2, SLFN5, ABCA4, ACSL3, FAM20A, KRT16, ATP1A3, NIPAL1, ITGB4, SORCS1, SCD5, LBH, CIART, STK40, TNFAIP6, GAPDH, SLC7A5, AHR, LRRC46, PRSS22, CLCN6, DENND2D, KRT19, INSIG1, CD34, MSMO1, TPI1, CD248, FASN, SC5D, APLN, FDPS, ARHGAP29, SQLE, FADS2, BNIP3, RASSF4, MYADM, GYS1, SLC1A5, CYP11B1, RGS11, HMGCS1, KRT80, ARSJ, PMVK, MTSS1, SPIB, AK4, ANGPT1, WT1, MAN2A1, CDHR1, PLEKHA4, GALE, STON2, CD74, FST, TRIM29, MT-ND2, PGK1, FDFT1, TRARG1, CSRP1, PGAM1, MBLAC2, ANKRD37, KLK14, LRP2BP, WDR38, SLC16A3, KRT15, ADAMTS1, PPP1R13L, TLR7, DERPC, DHCR24, PCDH18, TLCD3B, FHL3, H2BC4, MRGPRF, SPON2, CCDC33, GATA3, FAM169A, TMEM95, COL6A5, DDI2, IDI1, WDR72, FGF21, LPIN1, PCDHGC4, KRT13

Column: PTR-40-6154-s001.xlsx-Sheet1-Unnamed_40
Genes (385): PTGS2, SLCO4A1, AMIGO1, MEGF10, RNASEL, AMDHD2, CRY1, LRRC70, IER3, GDPD1, SLC43A2, BAMBI, ATP8B3, CYFIP2, AGRP, SQSTM1, ENPP4, CD274, VWF, GBP3, PDCD2L, PPFIBP2, ESD, RHOV, MSMP, MTERF4, NME3, LRRC8B, ITPR1, LRGUK, KLF5, FGFBP1, MMP13, TCTN3, ABCA9, PDE2A, ASGR1, PIK3C2B, HEPH, UBXN11, SYNGR1, HEXA, MAOB, TNNT2, RAB20, NEURL3, ABCC2, FAM180A, HAVCR2, CDK5R1, SLC5A6, GYG1, SAMD12, DUSP4, XDH, DRC9, RMP64, TBXAS1, VPS11, PSMB8, PLAAT3, TIPARP, TDRP, CTSW, EEPD1, IDUA, SHTN1, TRIM6, KLF11, DLGAP1, SAA2, PLIN2, SLC11A1, GSTA3, PRKAR1B, MBNL3, CPT1A, PHOSPHO1, NAPRT, VTCN1, PCDHA9, ADAMTS15, ABCB6, CLBA1, IL12RB1, ELFN2, GNPDA1, SFMBT1, ALOXE3, SLC20A1, TMEM202, COPRS, HMOX1, TMEM229B, AQP8, WFDC3, ABCD2, ENPP2, PDE1B, ADH1A, TMEM116, RENBP, HEATR1, SEMA5A, BRI3, IGSF9B, PLCXD2, ZSWIM7, GCLC, DTX4, CEP295NL, HMGCS2, CITED1, FRYL, TMEFF1, STC2, PITPNC1, LRP4, IL36G, HSD3B7, MREG, DGAT2, GSTA4, PSMB10, SLC48A1, GSTA5, LGR6, CD300A, ANKRD33B, MOCOS, ENTPD5, ALDH1A1, CCDC152, NR1D2, MIMS2, RNF43, PRICKLE2, CRACR2A, GALR2, RASSF5, ACOD1, AOC1, CNDP2, CAMK2A, CREG1, GSTA2, TRIM36, SRXN1, VGF, SLC40A1, PLIN4, SELP, SCG5, PRRG4, RAMP3, MAOA, HK2, GPAT3, NOS2, ID2, AARSD1, EPPK1, LRRC4B, SNTA1, FRAT2, RNH1, PTGDS, PLET1, VNN1, CERS1, MKS1, NAPSA, SLC30A1, DYRK3, IL1A, TBC1D2, OTOG, CREB3L3, ATP6V0B, DPP7, MAMDC2, MMP3, LRRN4CL, ARRDC4, DUSP2, SERPINE1, GLUL, MAB21L3, MFSD1, ZDHHC14, NYX, CNBD2, AOX1, NMUR2, TMEM179, CEBPB, NEU1, PIP4K2C, ITGB2, SLC25A33, NRXN2, TCN2, SPOCK2, OGDHL, FOXN3, BST2, HIVEP2, N4BP2L1, CCNO, ENPP5, MMP10, TNFRSF21, RAPGEF5, SLC3A2, ABCC6, CIAO3, ACOX2, PLA2G4A, ZBED5, ITPRIPL2, DHRS3, HTR2A, BCL2L15, GDPD2, SORT1, PRXL2A, CSF1R, CFB, NECTIN1, GASK1B, HHATL, MITF, DPEP1, GSTA1, NR1D1, NPC1, ICA1, CTSK, PTRH1, MARK1, ATP13A4, CALR3, VPS37B, TMTC4, SMAD9, GLA, GDA, DUSP9, CYP1A1, GCH1, GPC1, TMEM38B, PCDHB6, NHLRC3, KRT8, RNF183, SSTR5, THBS2, SDSL, KLHL21, PPARG, TMEM158, ACAA2, IRF2BP2, CD68, TRIM63, COMTD1, SLC41A3, VAV3, MAFF, MYO16, NAV3, BDH2, ELFN1, PLEKHA6, ANGPTL4, ACKR2, TMEM132B, KLHL24, RDH13, LAMTOR4, SLC16A6, FGF21, DIP2B, SLAMF9, MYOM2, RASGEF1B, SLC39A4, ARV1, DMXL2, ABCC4, PLB1, GREM1, OIT3, AFG2B, MMP8, OBSCN, TBX2, ZFAND2A, SAA1, ATP6V1A, FNIP2, PRTG, LAPTM4B, CD300LB, PIM1, P2RY2, UNC93A, SLC1A2, CHD1L, PMM1, ATF3, ODC1, ANGPTL6, EIF4EBP3, RGN, FTL, THRB, WDR93, ATP6V1H, SERINC4, BCAR3, SLC16A10, P2RX1, DNAJC12, SERP2, DEPDC7, ZMYND10, INPP5D, ABI3, GAREM2, UAP1L1, GPRC5D, RPS19, MCRIP2, TIMM10, IFIT3, FUCA2, GALNT11, GPLD1, NQO1, HEBP1, MC3R, FOLR1, EPS8, PRR7, DNMT3L, SLC16A5, SLC22A5, AGT, HEXB, BDKRB2, ITGB7, DUSP3, PLEKHH1, LCP1, KHK, GRHL1, PTP4A1, PTPN22, GDF15, PPARGC1B, CUTC, FAM221B, MORN1, SCG2, GBP6, BHLHE40, COL14A1, KCNIP2, SORD, SYN2, FLCN, LRRC14B, KIF21A, OLFM1, CCBE1, LRRC24, ALPL, NAGPA, GAA, CCDC88B, ACSBG1, RORA, ZXDC

Column: PTR-40-6154-s001.xlsx-Sheet1-Unnamed_41
Genes (500): GLI1, ARSJ, EIF2S2, GLIS2, PDE1C, ANO1, GGT6, H2AC19, RIN3, GNAI2, EGLN1, DCN, ARHGAP18, OGN, CEP170, MSMO1, EFNB2, SAXO4, MT-ND6, ULBP1, MSH5, TMED5, IFT74, TRO, ERG28, EGLN3, TNFAIP6, LGI4, HGF, CCDC17, IDI1, EHD2, UBASH3B, CLN3, COX20, PLEKHA4, CXCL10, COL3A1, PWWP3B, AFAP1L2, TUBB2A, TIMP3, SSBP3, TRAF3IP3, CDO1, IL11, TMSB4X, FDPS, UNC13C, VAX2, WT1, CCDC33, CNGA2, ITGB4, MCAM, LRCH2, NGEF, H3C10, NFATC2, SEMA4G, ANXA9, DUSP5, BNIP3, H2BC13, YPEL4, TLCD3B, MUC2, S100A10, LRIF1, RB1CC1, ATP1A3, DCLK1, GALE, VEPH1, AK4, EBF2, TBC1D8B, PCDHGB6, MT-ND4, MT-ATP6, CRIP2, NUAK2, GJB5, CHST3, CFAP251, LMOD1, ADAM22, ODAD1, H2BC6, LAT2, CLDN9, CCDC122, LCTL, IGF2, ZYX, SCD5, THPO, P4HA1, RGS20, COL5A3, GDPD3, MT-ATP8, NIPAL1, KCNN3, LYRM7, SMC6, TLR1, CENPE, CD34, CEBPD, DUSP8, JUN, NAB2, FAM131B, GRIA1, TANK, CSRP1, VCAN, ENO1, SERPING1, EFNA2, LRRC17, GFRA2, TUBA1C, NR2F2, SQLE, PAX8, LYSMD3, KNL1, ACLY, HMGCS1, ADAMTS6, ENO2, FAM111A, PHF19, CLIC4, PRSS22, HSD17B7, KRT16, ATP6V0A4, MMAB, XRRA1, SYT13, EGR3, KRT19, EPHA4, PGK1, GGT7, PHYHIPL, NEXN, GLT8D2, MRGPRF, CORO2B, TMEM45A, FASN, DCHS2, AACS, GULP1, ARHGAP29, ENDOU, HAS1, ERBB3, CENPF, ATP1B2, RAP1A, ACSS2, RGS2, NSRP1, IL34, MARCKS, FOS, IL20RB, TRPM6, PCYT2, DUSP23, ARHGEF9, SH3BGRL, CBLN3, KRT13, ADRA1D, HOXC13, H3C6, BMAL1, AHR, ABI3BP, PLEKHG2, RASSF4, TMEM171, CREB3L1, FOSB, HIGD1A, GREM2, ASPA, KLF8, SEPTIN7, SLC16A3, PRELID1, ALOX5AP, TRPV3, LDLR, CCN2, PCDHGC4, P4HA2, STK40, EGR1, S100A11, FBN1, CCDC34, APLN, KLF6, PDK1, MT-ND1, PGAM1, NXPH4, TM7SF2, STON2, PTN, H2BC9, SLC12A2, MVK, LDHA, NANOS1, TMSB10, PHEX, H2AC6, ARNT2, CNIH2, FNDC1, TCEA3, KIF20B, FAM169A, MAN2A1, DRP2, PALM3, PCYT1B, DEPDC1, TNMD, KCTD5, PILRA, NARF, COL1A2, CLDN19, COL6A5, MTSS1, RCOR2, PPP1R13L, TAFA5, FMN1, LPAR4, HMMR, NR1D1, FHL3, EFCAB3, CHAC2, MVD, LBHD1, SNAI2, FST, FDFT1, MAGI3, GRAMD2A, H4C4, H4C11, LPIN1, MT-ND2, PNMA1, EBF1, ACER3, PANK1, MT-ND4L, SPP1, DGKI, ADAMTS5, MIS18BP1, H2BC4, CD248, CYP11B1, MBLAC2, CD53, GPR39, WDR72, TECR, BCORL1, OSR1, MKI67, SMC4, KIRREL3, TMEM123, PRSS27, GLIPR2, PTMS, COL28A1, SPIB, TLCD3A, TUBB3, MEDAG, ECM1, PCDHGB7, FER, SPATA24, H1-2, PI15, CDHR1, RBM20, TGFBR2, LXN, ERO1A, SELENOW, NPPB, COL2A1, GYS1, ADAMTS1, H2BC8, MAP3K14, KRT15, HSF2BP, ADGRG6, SLC1A3, RBIS, ETV1, FBXL22, NAALADL1, SRD5A1, LRRC4C, ERICH3, ABCA4, PEG10, RNF144B, PCDH18, PRUNE2, PLK1, CIP2A, DERPC, FCRLB, TRABD2B, ADGRE5, LRP2BP, ACACA, PDE8A, MYADM, FAM13C, GAPDH, SCN7A, PI16, SFR1, VGLL3, CDKN3, ANKRD49, NR4A1, PSIP1, HMGN5, TIPE1, GNA14, RGS11, STARD4, ANGPT1, SYN3, TMT1B, KRCC1, IL6, FXYD3, CDH17, MMACHC, NLRP2, H2AX, SFRP2, CAV1, CEP55, IL1RN, CDKL2, MBNL2, ACTA2, TCF7L1, GPSM3, H1-3, GPC3, HMGCR, FADS3, TRPV2, RTN4RL2, DNAAF3, DMKN, EGR2, TMC3, CCL11, FAM162A, PKNOX2, FHL2, PRELID2, KLF3, PAPSS2, LAMB3, SLA2, FAM20A, SOX9, VEGFD, TUBB2B, TPM3, TAS1R2, ANKRD35, CPXM1, TRMU, SUB1, PAK1, THY1, PRRX1, ACAT2, ASPN, CCNYL1, PIF1, TUBA1A, TDRKH, ELOVL6, CCDC18, TUBB6, MT-ND5, OMD, IGF1, POP1, CENPK, CDC42EP2, H4C9, ZMAT1, NIBAN1, FAR1, CREB5, PROKR1, APOBR, TMEM86B, NTRK3, H3C2, LBH, SLC7A5, DHCR7, ARID3B, KIF5A, CFAP210, SSB, SPON2, ANKRD1, PARP16, PPIG, KCNAB3, TMEM95, TPI1, CLMN, ECSCR, DHCR24, SLFN5, PMVK, SPA17, FOSL1, PKIA, SORBS2, H1-4, POLR3G, COL5A1, GPC4, LSS, CCN4, WFDC12, ITIH2, LRRIQ3, PRKG2, TBX15, CCNE2, FILIP1L, ADD2, PTPN5, TMEM184A, AQP5, NPR3, SARNP, PTK2B, ACSL3, KLK14, OAZ3, ADAM8, CAV2, COL1A1, TLR7, FAT2, FLRT2, AQP1, APOL6, FADS2, NUSAP1, TRAF1, MOB3A, CYB561, MX1, LCAT, ANKRD37, SC5D, NSDHL, BASP1, EGFLAM, PFKL, BNIP3L, MT-ND3
